Paper: PMC11700651
Source: Rummagene, which extracts columns of genes from supplementary tables. Genes are given as human symbols even where the study used another organism, and not in the table's order.

Column: mmc1.pdf-1-Gene
Genes (12): CXCL8, DDX3X, GAPDH, IFIT1, IFIT2, IFNB1, IL18, IL1B, IL6, ISG15, METTL3, RIGI
